Paper: PMC10994141
Source: Rummagene, which extracts columns of genes from supplementary tables. Genes are given as human symbols even where the study used another organism, and not in the table's order.

Column: mmc4.xlsx-Sheet1-Unnamed_1
Genes (1637): ABCA5 ABCA6 ABI3BP ABRAXAS1 ABTB3 ACTA2 ACTG2 ACTL6B ACTN2 ACVR2A ADAM12 ADAMTS1 ADAMTS12 ADAMTS19 ADAMTS5 ADAMTS6 ADAMTS9 ADAMTSL1 ADARB1 ADARB2 ADCY8 ADCYAP1 ADD2 ADGRB3 ADGRG1 ADGRG6 ADGRL2 ADGRL3 ADM AFAP1 AFDN AFF2 AFF3 AFMID AGAP1 AGTR1 AHCYL2 AHR AK5 AKAP12 AKAP6 ALCAM ALDH1A1 ALDOA ALK ALPK2 ALX1 AMPH ANGPT1 ANGPTL2 ANK1 ANK2 ANK3 ANKFN1 ANKRD18A ANKS1B ANKUB1 ANO3 ANO4 ANTKMT ANTXR2 ANXA1 ANXA2 AOPEP AP1S2 APBB2 APCDD1 APLP2 APOE AR AREG ARFGEF3 ARHGAP22 ARHGAP24 ARHGAP26 ARHGAP28 ARHGAP29 ARHGAP32 ARHGAP42 ARHGAP6 ARHGEF26 ARHGEF28 ARHGEF4 ARID1B ARID5B ARL15 ARL4C ARMH4 ARSJ ASAP1 ASPN ASS1 ASTN2 ATF3 ATF5 ATOH8 ATP1A3 ATP1B1 ATP2B1 ATP2B2 ATP5F1A ATP5F1B ATP5F1C ATP5F1D ATP5F1E ATP5IF1 ATP5MC1 ATP5MC2 ATP5MC3 ATP5ME ATP5MF ATP5MG ATP5MJ ATP5MK ATP5PB ATP5PD ATP5PF ATP5PO ATP8A1 ATP8A2 ATRNL1 ATXN1 AUTS2 B2M B3GALT1 B3GAT2 B4GALNT3 BAALC BABAM2 BACH2 BASP1 BBLN BBS9 BCAS3 BCHE BCKDHB BCL11B BCL2L14 BCL7A BDKRB2 BDNF BEX3 BEX5 BGN BICC1 BICD1 BICRAL BLTP1 BMERB1 BMP2 BMP2K BMP4 BMP5 BMP7 BNC2 BOC BRAF BRINP3 BST2 BTBD17 BTBD3 BTBD9 BTG1 C11orf87 C11orf96 C14orf132 C1QTNF3 C1R C1orf115 C1orf21 C1orf56 C2CD4A CABP7 CACNA1A CACNA1B CACNA1C CACNA2D1 CACNB2 CADM1 CADM2 CADPS CALCRL CALD1 CALM1 CALM2 CALR CALY CAMK1D CAMK2B CAMK2D CAMK2N1 CAMK4 CAMKMT CARMIL1 CASK CASP3 CAV1 CAVIN1 CAVIN2 CAVIN3 CBFA2T2 CBFB CBLB CBLN1 CCBE1 CCDC102B CCDC3 CCDC80 CCDC88A CCER2 CCL2 CCN1 CCN2 CCN4 CCNB1 CCND1 CCND2 CCNY CCSER1 CD163L1 CD24 CD248 CD44 CD47 CD59 CD82 CDC42 CDCP1 CDH11 CDH12 CDH13 CDH18 CDH6 CDH7 CDIN1 CDK14 CDK2AP1 CDK6 CDK8 CDKAL1 CDKN1A CDKN1C CDKN3 CDON CEBPB CEBPD CECR2 CELF2 CELF4 CEMIP CEMIP2 CENPE CENPF CENPW CENPX CEP112 CEP128 CERKL CERT1 CFAP20DC CFAP298 CFAP61 CFI CHCHD2 CHD7 CHGA CHGB CHN2 CHODL CHRNA1 CHRNA3 CHRNA5 CHST11 CHST8 CHSY3 CIAO2B CKB CKS1B CKS2 CLASP2 CLDN11 CLDN5 CLEC14A CLSTN2 CLU CLVS1 CLVS2 CNIH2 CNN1 CNR1 CNTN1 CNTN2 CNTN3 CNTNAP3 CNTNAP3B CNTNAP3C CNTNAP5 COA8 COBLL1 COL11A1 COL12A1 COL13A1 COL14A1 COL18A1 COL1A1 COL1A2 COL21A1 COL25A1 COL26A1 COL3A1 COL4A1 COL4A2 COL4A5 COL5A1 COL5A2 COL5A3 COL6A1 COL6A2 COL6A3 COL7A1 COL8A1 COLEC12 COLGALT2 COP1 COPS9 CORO2B COXFA4L3 CPA4 CPB1 CPEB2 CPLANE1 CPLX2 CPNE4 CPNE8 CPVL CPXM1 CRABP1 CRABP2 CRACD CRACDL CRADD CRB1 CREB5 CRIM1 CRISPLD1 CRMP1 CRYBG3 CSKMT CSRNP3 CSRP2 CSTPP1 CTHRC1 CTNNA2 CTNNB1 CTNND2 CTSB CTSC CTSL CUZD1 CXCL1 CXCL12 CXCL3 CXCL5 CXCL6 CXCL8 CXXC5 CYP1B1 CYP26B1 CYRIB CYTH3 CYTL1 CYYR1 DAAM1 DAB1 DAB2 DACH1 DAPL1 DBI DCBLD2 DCC DCDC1 DCLK1 DCLK2 DCN DCX DDAH1 DDIT3 DDIT4 DDIT4L DEK DENND2B DES DGKB DGKG DGKI DGLUCY DHFR DHRS3 DIAPH2 DIAPH3 DIPK1A DIRAS3 DISC1 DISP3 DKK2 DLC1 DLG1 DLG2 DLL3 DMAC1 DMD DNAAF9 DNAH14 DNER DNM3 DOCK10 DOCK3 DOCK4 DOCK5 DOK5 DOP1A DOP1B DPF3 DPH6 DPY19L1 DPYD DPYSL3 DRAXIN DSCAML1 DST DTNA DUSP1 DUSP15 DUSP23 DUSP4 DUSP6 DUT DYNC2I1 DYNLT2B EBF1 EBF3 ECM1 ECRG4 EDIL3 EDNRA EEF1A1 EEF2 EEPD1 EFEMP1 EFNA5 EGFL6 EGFLAM EGR1 EHBP1 EIF1AY EIF4A1 ELAPOR2 ELAVL2 ELAVL3 ELAVL4 ELL2 ELMOD1 ELOB ELOC EML6 EMP1 EN1 ENC1 ENOX1 EPB41L2 EPB41L3 EPB41L4A EPHA3 EPHA4 EPHA5 EPRS1 ERBB4 ERBIN ERC2 ERG28 ERRFI1 ESRRG ETV1 ETV6 EXOC4 EXOC6B EXT1 EYA1 EYA2 EYA4 EYS EZR FABP4 FABP5 FABP7 FAF1 FAM13A FAM184B FAM241B FAM78B FAP FAT1 FAT3 FAT4 FBLN1 FBLN5 FBN1 FBN2 FBXL17 FBXL7 FCHSD2 FER FGF12 FGF13 FGF14 FGF7 FHIT FHL5 FHOD3 FIBIN FIGN FILIP1L FLRT2 FMC1 FMN1 FMN2 FMNL2 FN1 FNDC3B FNDC5 FOCAD FOS FOXC1 FOXD1 FOXG1 FOXO1 FOXP2 FRAS1 FRMD3 FRMD4A FRMD5 FRMPD1 FRMPD3 FRMPD4 FRY FRZB FST FSTL1 FSTL4 FSTL5 FTH1 FTL FUT9 FXYD7 FYN GAB2 GABBR2 GABRB3 GADD45A GADD45B GADD45G GALNT10 GALNT14 GALNT17 GALNT7 GAP43 GAPDH GARS1 GAS1 GAS2 GASK1B GDAP1 GDAP1L1 GDF15 GET1 GFRA1 GHR GJA1 GKAP1 GLCE GLI3 GLIPR1 GLIS3 GMDS GNA14 GNAO1 GNAQ GNG11 GNG2 GNG3 GNG5 GNG8 GNS GOLM2 GPC2 GPC3 GPC5 GPC6 GPHN GPM6A GPNMB GPR137C GPR155 GPRIN3 GPX1 GRAMD1B GRAMD2B GREB1L GRIA1 GRIA2 GRIA4 GRID2 GRIK2 GRIK3 GRIN2D GRIP1 GRK3 GRK5 GRM8 GSE1 GSG1L GSTT2B GTF3C1 GUCY1A1 GUCY1A2 H1-0 H1-10 H1-2 H1-3 H1-4 H2AC12 H2AC19 H2AC20 H2AC25 H2AJ H2AX H2AZ1 H2AZ2 H3-3A H3-3B H4C3 HAPLN1 HAPSTR1 HAS2 HCN1 HDAC9 HDGFL3 HECW1 HECW2 HELLS HEPACAM2 HES1 HES4 HES6 HEY1 HGF HHIP HIKESHI HIVEP3 HK2 HLA-A HLA-B HMCN1 HMCN2 HMGA2 HMGB1 HMGB2 HMGN2 HOXA10 HOXA3 HOXA5 HOXB4 HOXB5 HPCA HPF1 HRK HS3ST3A1 HS3ST5 HS6ST2 HSP90B1 HSPA12A HSPA1A HSPA2 HSPA5 HSPB6 HTRA1 HTRA3 HUNK HYCC1 IARS1 ID1 ID2 ID3 IER3 IFI44L IFI6 IFIH1 IFIT1 IFITM1 IFITM2 IFITM3 IFT57 IGDCC3 IGF2 IGFBP2 IGFBP3 IGFBP4 IGFBP5 IGFBP7 IGFBPL1 IGSF11 IGSF3 IL1R1 IL1RAPL1 IL32 IL7 IL7R IMMP2L INA INHBA INKA2 INPP4B INSM1 INVS IQCJ-SCHIP1 IRX3 ISG15 ISLR ITGA1 ITGA11 ITGA6 ITGA7 ITGB8 ITM2A ITPRID2 JAZF1 JMJD1C JPT1 JUN KALRN KANK1 KANSL1 KAZN KCNA2 KCNAB1 KCNB2 KCNE4 KCNG1 KCNH1 KCNH7 KCNH8 KCNJ6 KCNK3 KCNMA1 KCNT2 KCTD12 KCTD16 KCTD8 KDR KHDRBS2 KHDRBS3 KIAA1217 KIF19 KIF1A KIF20B KIF26B KIF5C KIRREL1 KIRREL3 KLF12 KLF2 KLF7 KLHL29 KLHL4 KPNA2 KRT18 KRT19 KRT8 L1TD1 LAMA2 LAMA4 LARGE1 LARS1 LBX1 LCORL LDB2 LDHA LDLRAD4 LGALS1 LGALS3 LHFPL6 LHX1 LHX9 LIMCH1 LINGO1 LINGO2 LMCD1 LMO2 LMO4 LNPK LOX LPAR1 LPP LRAT LRBA LRCH1 LRFN2 LRFN5 LRIG3 LRP1B LRRC10B LRRC17 LRRC7 LRRC75A LRRN1 LSAMP LTBP1 LUM LURAP1L LUZP2 LYPD1 LZTS1 MAB21L1 MAB21L2 MACO1 MACROD2 MACROH2A1 MACROH2A2 MAFB MAGI1 MAGI2 MAGI3 MAL2 MAMDC2 MAML2 MAML3 MAP1B MAP2 MAP3K20 MAP3K7CL MAP4K3 MAP6 MAPK10 MAPK8 MAPT MARCHF1 MARCHF3 MARCHF4 MARCHF5 MARCHF6 MARCHF7 MARK1 MAST2 MAST4 MB21D2 MBD5 MBNL1 MBP MCC MCRIP1 MCTP1 MCTP2 MCU MDK MDM2 MECOM MED13L MEGF11 MEIS1 MEIS2 MESD MEST METTL26 MFAP4 MGAT4A MGAT4C MGAT5 MGP MICOS10 MICOS13 MID1 MINAR1 MINDY2 MITF MKX MLLT11 MLLT3 MLPH MMD MME MMP11 MMP16 MMP2 MMP23B MMP24OS MMP9 MOSMO MOXD1 MPPED2 MREG MRTFA MRTFB MSI2 MSRB3 MSX1 MT-ATP6 MT-CO1 MT-CO2 MT-CO3 MT-CYB MT-ND1 MT-ND2 MT-ND3 MT-ND4 MT-ND5 MT-ND6 MT1E MT1F MT2A MTHFD1L MTLN MTMR7 MTPN MTUS1 MXRA5 MYBL1 MYBPHL MYH15 MYL9 MYLK MYOF MYT1L NAA11 NAALADL2 NALF1 NARS1 NASP NAV2 NAV3 NAXE NBDY NBEA NBL1 NCAM1 NCAM2 NCKAP5 NCOA1 NDRG1 NDST3 NDST4 NDUFAF8 NECTIN2 NECTIN3 NEFH NEFL NEFM NEGR1 NEK7 NELL2 NET1 NETO2 NEUROD1 NEUROD4 NEUROG1 NEXN NFASC NFIA NFIB NFKBIA NHLH1 NHLH2 NHS NHSL1 NIBAN1 NIFK NKAIN1 NKAIN3 NKAIN4 NLGN1 NLGN4X NLGN4Y NMNAT2 NNAT NNMT NOL4 NOP53 NOTUM NPAS2 NPAS3 NPPA NPR3 NPTX2 NPY NQO1 NR2F1 NR2F2 NR3C1 NR6A1 NRCAM NREP NRG1 NRG3 NRK NRN1 NRP2 NRXN1 NRXN3 NSD2 NSD3 NSG2 NTF3 NTM NTN4 NTNG1 NTRK3 NTS NUAK1 NYAP2 OCA2 OCIAD2 ODC1 OGA OGN OLFM1 OLFM3 OLFML3 ONECUT2 OPHN1 OSBPL10 OSBPL5 OSMR OSTC OTUD7A OXR1 P2RX3 P3H2 PAK5 PALLD PALM2AKAP2 PALMD PALS2 PAM PAN3 PAPPA PARD3 PARD3B PARM1 PATJ PAXX PBX3 PCBP3 PCBP4 PCCA PCDH15 PCDH7 PCDH9 PCLAF PCLO PCNX1 PCNX2 PCNX4 PCSK1 PCSK1N PCSK5 PDE10A PDE1A PDE1C PDE3A PDE4B PDE4D PDE5A PDE7B PDGFC PDGFD PDGFRA PDGFRB PDGFRL PDLIM3 PDP1 PDPN PDZRN3 PEAK1 PEG10 PELI2 PEX5L PFDN5 PGA5 PGC PHACTR1 PHB1 PHLDA1 PHLDA2 PID1 PIEZO2 PKDCC PKIA PKP4 PLAC9 PLAU PLCB1 PLCB4 PLCG2 PLCL1 PLCL2 PLD1 PLEKHA5 PLEKHG1 PLK2 PLP1 PLPP1 PLPP3 PLPPR1 PLS3 PLTP PLXDC2 PLXNA4 PMEL PMEPA1 PMP22 POLR2J3 PON2 POSTN POU3F2 POU3F3 POU3F4 POU4F1 POU4F3 PPFIA2 PPIB PPM1E PPM1L PPP1R14A PPP1R14C PPP1R17 PPP1R1A PRAG1 PRC1 PRDM8 PRDX1 PRDX6 PRELID2 PRELP PREX1 PRICKLE1 PRICKLE2 PRKCA PRKCE PRKCQ PRKD1 PRKG1 PRKG2 PRKN PROX1 PRPH PRR16 PRRX1 PRSS12 PRSS23 PRSS35 PRUNE2 PRXL2A PSD3 PSTPIP1 PTBP2 PTCHD4 PTGS2 PTHLH PTK2 PTMA PTN PTPN14 PTPRD PTPRG PTPRJ PTPRK PTPRM PTPRN2 PTPRO PTTG1 PTX3 RAB26 RAB3B RAB3C RAB5IF RABGAP1L RACK1 RAD51B RAI14 RALYL RAMP1 RANBP17 RAPGEF2 RAPGEF5 RAPH1 RARB RARRES2 RARS1 RASAL2 RASD1 RASGEF1B RASL11B RBFOX1 RBFOX2 RBFOX3 RBIS RBM24 RBMS3 RBP1 RBP4 RBPMS RDH10 REEP1 RERE RERG REX1BD RFX3 RFX7 RGCC RGL1 RGS10 RGS16 RGS4 RGS5 RHOBTB3 RHOU RIC1 RIMS1 RIMS2 RIPOR2 RNASEH2A RND3 RNF150 RNF220 RO60 ROBO1 ROBO2 ROR1 ROR2 RORA RPL10 RPL12 RPL13 RPL13A RPL22L1 RPL28 RPL32 RPL37A RPL39 RPL41 RPLP0 RPLP1 RPS10 RPS12 RPS17 RPS18 RPS19 RPS2 RPS27 RPS4Y1 RPS6 RPS6KA5 RPS8 RRAS2 RSPO3 RTF2 RTL8A RTL8C RTN1 RTRAF RUNDC3B RUNX1 RUNX1T1 RUNX2 RUNX3 RYR2 RYR3 S100A10 S100A11 S100A4 S100A6 S100B S1PR3 SACS SAMD12 SAMD4A SAMD5 SAMTOR SARS1 SASH1 SAT1 SBF2 SCFD2 SCG2 SCG3 SCG5 SCMH1 SCN3B SCN8A SCN9A SCRG1 SDK1 SEC11C SEL1L3 SELENOF SELENOH SELENOK SELENOM SELENOP SELENOS SELENOT SELENOW SEM1 SEMA3A SEMA3C SEMA3D SEMA5A SEMA6A SEMA6D SEPTIN11 SEPTIN2 SEPTIN3 SEPTIN6 SEPTIN7 SEPTIN9 SERPINE1 SERPINE2 SERPINF1 SERPINH1 SERPINI1 SETBP1 SEZ6L SFMBT2 SFRP1 SFRP2 SFRP4 SGCD SGIP1 SGK1 SGO2 SH3BGRL3 SH3D19 SH3GL2 SH3RF1 SH3RF3 SHOX2 SHROOM3 SHROOM4 SIAH3 SINHCAF SIPA1L1 SIPA1L2 SIX1 SIX3 SKIC3 SLAIN1 SLC12A8 SLC13A4 SLC17A3 SLC17A6 SLC18A2 SLC18A3 SLC1A3 SLC20A2 SLC22A15 SLC24A3 SLC27A4 SLC2A1 SLC39A11 SLC3A2 SLC44A5 SLC60A2 SLC7A11 SLC7A8 SLC8A1 SLC9A9 SLCO3A1 SLIT2 SLIT3 SLITRK6 SMC2 SMC4 SMIM18 SMIM26 SMIM30 SMURF2 SMYD3 SNAP91 SNCG SNTB1 SNTG1 SNTG2 SOCS2 SOD3 SORBS2 SORCS1 SOX1 SOX11 SOX2 SOX21 SOX4 SOX5 SOX6 SOX9 SP5 SPARC SPART SPATS2L SPIDR SPOCK1 SPON2 SPP1 SPRED2 SPRY1 SQSTM1 SRGAP3 SRGN SRRM3 SRRM4 SSBP2 SSH2 SSTR1 SSTR2 ST18 ST6GAL2 ST6GALNAC3 ST6GALNAC5 STARD13 STAT4 STAU2 STC1 STK3 STMN1 STMN2 STMN4 STMP1 STS STXBP5L STXBP6 SUGCT SULF1 SULF2 SUPT3H SUSD2 SV2B SV2C SVEP1 SVIL SYBU SYN2 SYN3 SYNDIG1 SYNE2 SYNPR SYT1 SYT14 SYT4 SYTL2 TAC3 TAGLN TAGLN3 TAMALIN TANC1 TANC2 TARS1 TARS3 TASOR2 TBC1D32 TBC1D5 TBX2 TCEAL2 TCEAL9 TCF12 TCF21 TCF4 TCF7L1 TCF7L2 TCP10L TDO2 TENM2 TENM3 TENM4 TENT2 TENT5A TESC TFAP2A TFPI TFPI2 TGFB2 TGFBI TGFBR2 TGFBR3 THBS1 THBS2 THRB THSD4 THSD7A THSD7B THY1 TIAM1 TIAM2 TIMP1 TIMP3 TLCD3B TLE4 TLE5 TLX3 TMCC1 TMEFF2 TMEM108 TMEM117 TMEM131L TMEM132B TMEM158 TMEM176A TMEM176B TMEM178B TMEM191B TMEM232 TMEM97 TMOD3 TMSB10 TMSB4X TMTC1 TMTC2 TNC TNFAIP6 TNFRSF11B TNFRSF12A TNFRSF18 TNFRSF19 TNFRSF9 TNIK TNNT1 TNRC6C TNS3 TOP2A TOX TPM1 TPM2 TPM4 TPT1 TPX2 TRABD2A TRHDE TRIB3 TRIL TRIM9 TRIO TRIR TRMT9B TRPS1 TSC22D1 TSC22D2 TSHR TSHZ2 TSPAN18 TTC28 TTC9B TTN TUBA1A TUBA1B TUBA1C TUBB2A TUBB2B TUBB4B TUT4 TWIST1 TWIST2 TXNIP TYMS U2AF1 UACA UBE2E2 UBE2S UBE2T UFD1 UGCG UNC5A UNC5C UNC79 UPP2 USP1 USP18 USP53 USP9Y UST UTP11 UTRN UTY VASH2 VAV3 VCAN VEGFC VGF VGLL3 VIM VPS13B VXN WARS1 WASHC3 WDFY3 WDPCP WDR83OS WLS WNT10A WNT5A WNT6 WWC2 WWOX XKR4 XKR6 XKR7 XYLT1 YARS1 YWHAZ ZBTB18 ZBTB20 ZBTB7C ZC3H12B ZC3H12C ZEB1 ZEB2 ZFAND3 ZFP36L1 ZFPM2 ZIC1 ZIC2 ZMAT4 ZNF385D ZNF423 ZNF503 ZNF521 ZNF536 ZNF704 ZNF804A ZSWIM5 ZSWIM6

Column: mmc10.xlsx-Sheet1-Table_S9_related_to_Figure_4_differential_expression_analysis_of_Cluster_5_vs_cluster_3
Genes (939): AASDHPPT ABLIM3 ABTB3 ACAT2 ACLY ACTN1 ADAMTS5 ADAMTSL1 ADARB2 ADCY8 ADCYAP1 ADGRF5 ADGRL2 ADGRL3 AFDN AFF3 AFMID AGBL4 AGFG1 AIG1 AKAP12 AKAP6 AKAP7 AKIRIN2 AKR1B1 AKT3 ALCAM AMPH ANK1 ANK2 ANK3 ANKFN1 ANKRD18A ANKRD30B ANKS1B ANO3 ANO5 ANXA2 ANXA5 APBA2 APBB2 APLNR APOL4 ARHGAP22 ARHGAP42 ARHGEF26 ARHGEF4 ARL15 ARL4A ARL4C ARSJ ASAP1 ASTN1 ASTN2 ATF7IP ATP11A ATP1A3 ATP1B1 ATP1B3 ATP2B2 ATP2C1 ATP5F1A ATP5MC2 ATP5MJ ATP6V0B ATP6V1G1 ATP8A2 ATRNL1 B2M B3GALT1 B3GAT2 BAALC BACH2 BASP1 BAZ1A BBS9 BBX BCAT1 BCHE BCL11B BCL7A BEND6 BEX5 BICD1 BNC2 BOC BRINP2 BRINP3 BTBD17 BTBD9 BTF3L4 BTG1 BTG3 C12orf75 C14orf132 C1orf21 C3orf70 CABIN1 CACHD1 CACNA1A CACNA1C CACNA2D1 CACNG5 CADM1 CADM2 CADM3 CALD1 CALM2 CAMK2B CAMK2D CAMK2N1 CARMIL1 CASD1 CASP3 CBFA2T2 CBFB CBX5 CCDC184 CCDC80 CCDC88C CCER2 CCND1 CCND2 CCNY CCSER1 CCT2 CD163L1 CD24 CD63 CD99 CDH12 CDH13 CDH2 CDH9 CDK14 CDK2AP1 CDK6 CDKAL1 CDKN1C CDO1 CEBPZOS CECR2 CELF4 CEMIP2 CEP85L CERS6 CFAP61 CFL1 CHCHD2 CHD4 CHGA CHGB CHODL CHRNA3 CHRNB3 CHST8 CILK1 CISD2 CKB CLSTN2 CLU CLVS1 CLVS2 CNR1 CNTN1 CNTNAP5 COL11A1 COL1A1 COL1A2 COL25A1 COL27A1 COL3A1 COL5A2 COL6A2 CPNE3 CPNE9 CPQ CPT1A CRIM1 CRLF1 CRMP1 CRYBG3 CSGALNACT1 CSRNP3 CTBP2 CTDSPL CTNNA3 CTNND2 CTSC CUX2 CYP26B1 CYRIA CYYR1 DAAM1 DAB1 DACH1 DACT1 DAPL1 DBI DCAF16 DCBLD1 DCC DCDC1 DCN DCTN1 DCX DENND1A DGKB DGKG DHCR24 DHRS7 DIAPH2 DICER1 DISC1 DISP3 DKK3 DLG2 DNAH14 DNAJC1 DNAJC12 DNER DNM3 DOC2B DOCK9 DPF3 DPY19L1 DPYD DPYSL2 DPYSL3 DRAXIN DSCAML1 DTNA DUSP10 DUSP23 DUSP4 DYNC1LI1 EBF1 EBF3 EEPD1 EGFLAM EIF2AK3 EIF3K EIF4A2 EIF4EBP1 ELAVL4 ELMOD1 ELOB EML6 EMP2 EN1 ENOX1 EPB41 EPB41L3 EPB41L4A EPHA3 EPHA5 EPHA6 EPHA7 EPS8 ERC2 ERN1 ESD ETV1 EYA1 EYS EZR FABP7 FADS1 FADS2 FAM13A FAM171B FAM184B FAM78B FARP1 FAT3 FAT4 FBLN1 FBN2 FBXL7 FDFT1 FDPS FER FGF12 FGF13 FHIT FHOD3 FKBP5 FMN1 FMN2 FNDC3B FNDC5 FOXG1 FRMD4A FRMD5 FRMPD1 FRRS1L FRY FSTL1 FSTL4 FTH1 FUT9 FXYD7 FZD6 FZD7 G3BP2 GABBR2 GABRB1 GABRG3 GALNT13 GALNT14 GALNT17 GALNT18 GALNT7 GAP43 GDI2 GFRA1 GGT5 GLCCI1 GLCE GLI2 GLI3 GLIS1 GLRX5 GNA14 GNAO1 GNG12 GNG3 GNG5 GNS GOLGA4 GPC5 GPC6 GPM6A GPM6B GPR155 GPR156 GRAMD1B GRIA4 GRID2 GRIK2 GRIP1 GRM8 GSDME GSE1 GSTP1 GULP1 H1-3 HCN1 HECW2 HEPACAM2 HES6 HIP1 HLA-A HLA-B HMGCR HMGCS1 HMGN2 HMGN3 HMX1 HNRNPA1 HOXA3 HOXA7 HOXA9 HOXB3 HOXB4 HOXB5 HOXC9 HRH1 HS3ST1 HS3ST5 HSP90AB1 HSPA4L HSPB1 ID2 IDH1 IDI1 IFI16 IFITM3 IFT57 IGDCC3 IGF2BP1 IGFBP5 IGSF1 IGSF3 IL1RAPL1 INA INAFM1 INPP4A IQCJ-SCHIP1 IQSEC1 IRF2BP2 ITGA9 ITSN2 JAKMIP2 JAM3 JARID2 KANK1 KCNA2 KCNB1 KCNB2 KCNH1 KCNJ6 KCNMA1 KCTD12 KCTD16 KDELR1 KHDRBS2 KHDRBS3 KIAA1217 KIF19 KLF13 KLF6 KLF7 KLHL1 KLHL29 KSR1 LAMC1 LAPTM4B LARGE1 LARS1 LATS2 LCORL LDHA LDHB LDLRAD4 LGALS1 LGALS3BP LHFPL5 LHFPL6 LIN28B LIN7A LINGO2 LPAR3 LPP LRBA LRFN5 LRP1B LRRC53 LRRC61 LRRC7 LRRC75A LRRN1 LRRTM3 LSAMP LTBP1 LUM LURAP1L LUZP1 LUZP2 LY6E LYST MAB21L2 MACROD2 MAGI2 MAML2 MAN1A1 MAN2A1 MAP1A MAP1LC3B MAP3K13 MAP3K2 MAP3K20 MAPK10 MAPK4 MARCHF1 MARCHF3 MARCHF4 MARCKSL1 MARK1 MAST2 MAST4 MBOAT2 MCC MCTP1 MCTS1 MCUB MEGF11 MEIS1 MEIS2 MFAP2 MFAP4 MGAT4C MGAT5 MGLL MGP MID1 MINAR1 MITF MKRN3 MLLT3 MLXIP MMD MPPED2 MREG MRPS6 MSI2 MSMO1 MT-ATP6 MT-ATP8 MT-CO1 MT-CO2 MT-CO3 MT-CYB MT-ND1 MT-ND2 MT-ND3 MT-ND4 MT-ND4L MT-ND5 MT1F MT1X MTCL2 MTMR6 MTMR7 MTUS2 MVB12B MXRA7 MYCN MYH15 MYL12A MYL6 MYO1B MYO1E MYT1 MYT1L NAA11 NALCN NALF1 NAP1L1 NAV1 NBEA NCALD NCAM1 NCAM2 NCAN NCOA2 NCOR2 NDFIP2 NDRG4 NDST3 NDST4 NDUFA2 NDUFA5 NDUFB8 NEFL NEFM NEGR1 NELL2 NEUROD1 NFIA NFIB NFIC NHLH1 NHLH2 NKAIN4 NME1 NMNAT2 NMNAT3 NMT2 NOVA1 NPPA NPY NR2F1 NR2F2 NR3C1 NRCAM NRG1 NRG3 NRN1 NRP1 NRP2 NRXN1 NRXN3 NSG1 NT5C3B NTM NTNG1 NUDT14 NUDT16 OBI1 OCIAD2 ODC1 OGFRL1 OLFM1 ONECUT1 ONECUT2 OXR1 P2RX3 P4HA1 PACS1 PAFAH1B3 PAG1 PAK1 PAK3 PALLD PALM2AKAP2 PALS2 PAM PAPSS1 PARVA PBX1 PBX3 PBX4 PCBD1 PCBP3 PCBP4 PCDH15 PCDH7 PCDHGA3 PCDHGB6 PCLO PCSK1 PDE1A PDE4B PDE4D PDGFD PDLIM2 PDLIM3 PDLIM5 PDZRN3 PEG10 PELI2 PEMT PEX5L PGF PGM2L1 PHACTR1 PHACTR3 PHLDB2 PID1 PIEZO2 PIK3R1 PIP4P2 PITX2 PJA2 PKD2L1 PKP4 PLCB4 PLCL2 PLEKHA5 PLP1 PLPPR1 PLXNA2 PLXNA4 PMEL POSTN POU2F1 POU2F2 POU3F2 POU3F3 POU4F1 POU4F3 POU6F2 PPFIA2 PPM1L PPP1CC PPP1R14A PPP1R14C PPP1R17 PPP1R1A PRAG1 PRDM8 PRDX1 PREX1 PRICKLE1 PRKCA PRKCI PRKD1 PRKG1 PRKG2 PRMT2 PRPH PRSS12 PRXL2A PSAP PSD3 PSMB5 PTCHD4 PTGES3 PTK2 PTMA PTN PTPN13 PTPRG PTPRK PTPRM RAB12 RAB31 RAB3A RAB3B RABGAP1L RAI14 RAPGEF2 RAPGEF5 RARB RASA2 RASAL2 RASD1 RASSF3 RASSF8 RBFOX1 RBM20 RBMS3 RCN1 REEP1 RERG RGS10 RHOBTB3 RIMBP2 RIMS1 RIMS2 RIN2 RIPOR2 RND3 RNF19A RNF220 ROBO2 ROR1 ROR2 RPL36 RPL41 RPS20 RPS27 RPS27L RPS4Y1 RPS6KA2 RPS6KA5 RTN4 RTN4RL2 RUNX1 RYR2 RYR3 S100A11 S100A6 SACS SATB1 SATB2 SBF2 SBSPON SCD SCG3 SCMH1 SDC2 SDCCAG8 SDK1 SDK2 SEC11C SEL1L3 SEMA3A SEPTIN10 SERBP1 SESN3 SETBP1 SEZ6L SFMBT2 SGCE SGK1 SH3PXD2A SHC1 SHC3 SHISA9 SHOX2 SHTN1 SIPA1L1 SIX1 SKAP2 SLC12A2 SLC16A1 SLC16A2 SLC17A6 SLC24A3 SLC39A11 SLC44A1 SLC44A3 SLC7A11 SLC8A1 SLC9A9 SLCO3A1 SLIT2 SLK SMAP1 SMIM18 SNCA SNCB SNCG SNX29 SOCS1 SORBS1 SORBS2 SOX4 SOX9 SPARC SPIDR SPOCK1 SPON2 SPRED2 SPRY1 SQLE SREBF2 SRGAP1 SRGAP2 SRGAP3 SRP14 SRP9 SRRM3 SRRM4 SSBP2 SSTR2 ST13 ST6GAL2 ST8SIA1 STAU2 STC1 STK3 STK32B STMN2 STMP1 STXBP5 STXBP5L SUGT1 SV2C SVIL SVIP SYNDIG1 SYNE2 SYNPR SYT14 SYT4 SYT6 TAGLN TAGLN2 TANC2 TBC1D2B TBC1D5 TBL1XR1 TBPL1 TCAF1 TCEAL2 TCF7L1 TEAD1 TENM3 TENM4 TENT5A TGFB2 THSD7A THSD7B TIAM1 TIMP2 TKT TLE1 TLX3 TMEFF2 TMEM108 TMEM120B TMEM132B TMEM158 TMEM167A TMEM178B TMSB15A TMTC2 TNC TNIK TNRC6C TOX TPM2 TPM4 TPT1 TRAPPC1 TRHDE TRIM9 TRIO TSC22D1 TSC22D2 TSHR TSHZ2 TSPAN18 TSPAN5 TSPO TSPYL5 TTC14 TTC28 TTC3 TTC7B TTLL7 TUBA1A TUBA1B TUBB TUBB2A TUBB2B TUBB4A TUBB4B TUSC3 TXN TXNDC17 UACA UNC5B UNC5C USP18 USP31 USP47 UTY VAMP2 VAT1L VDAC3 VIM VRK1 VSTM2L VWDE WASF1 WLS WSCD1 WSCD2 WWTR1 XKR4 XRCC5 XYLT1 YWHAH ZBTB20 ZBTB7C ZC3H12C ZEB1 ZEB2 ZFHX3 ZFHX4 ZFPM2 ZIC2 ZIC5 ZMAT4 ZNF385A ZNF385D ZNF462 ZNF521 ZNF536 ZNF608 ZNF717 ZNF804A ZNF93 ZNRF3 ZXDC
